Paper: PMC5663432
Source: Rummagene, which extracts columns of genes from supplementary tables. Genes are given as human symbols even where the study used another organism, and not in the table's order.

Column: pone.0187221.s001.docx-0-Gene_Name
Caption: Bio, Shiga, Japan. The PCR conditions and sequences of primer pairs are listed in **S1 Table**  Summary of primer sequences and expected product sizes.(DOCX)  Click here for additional data file
Genes (22): ABCC4, AKR1B1, ATP2B1, CYP24A1, CYP27B1, CYP2R1, FGF7, GC, HOXA10, LPAR3, PTGS1, PTGS2, RPL7, S100A12, S100A7A, S100A8, S100A9, S100G, SPP1, STC1, TRPV6, VDR
